Paper: PMC3606057
Source: Rummagene, which extracts columns of genes from supplementary tables. Genes are given as human symbols even where the study used another organism, and not in the table's order.

Column: v1.xml-Table_2-Variable_name; v1.xml-Table_5-Responseindicator
Genes (6): HMOX1 MMP3 MMP7 MMP9 TIMP2 VEGFA
